Paper: PMC5071887 (part 1 of 12)
Gene lists read by software from the paper's tables and supplementary files (Rummagene). Names were converted to human gene symbols, whatever the organism studied; row order is not kept.

Column: srep35270-s4.xls-ACC_0_4_hESC-Gene
Caption: Supplementary Table 1-3
Genes (1541): CHD5 TSNAXIP1 ELAVL2 EXO1 MUC13 CATSPERD DMRTA2 GOLPH3L TAL2 TIAM2 DOCK3 PUM1 PER3 XYLT1 HK2 LCE6A SNUPN NHSL3 NR2C2 DNMT3L OPN5 STRN RPS6KA4 WHRN RHAG PTGS2 CUX2 GAS2L3 MRPL50 GPR173 TJP3 TRIO SFI1 HSD3B1 SHANK3 PLEKHH2 CGN KCNQ4 KIF12 STAMBP PRSS58 HSPG2 FMOD COG7 RAPGEF6 ZKSCAN4 P2RX7 ZNF564 NCAM1 RNF169 OR2W1 NGFR KDM4A SOX13 GRIN3A SLC9A6 TENM4 HLA-F LRRN1 HS3ST2 NTF3 PRDM11 GPR137 RCVRN ZNF598 CA14 OR52E8 ADAMTS7 ANKS6 FLRT1 VARS2 FOXI1 FREM1 CCDC54 CIMIP4 RHPN1 HIPK3 MANEAL SCG3 SLC35B2 H1-1 DENND6A ANKZF1 PARP14 CACNA1S PCK1 NUP210 RFTN1 STPG3 ADSL SLIT3 RTL6 USP31 PCID2 RASEF NHERF2 PNPLA7 BNC2 CNTNAP3 LCK OR51G1 ISYNA1 ZNF652 EPHA2 TYRP1 BAAT KLHL1 OR5J2 XIRP1 AAK1 TNFSF9 DISC1 ZC3H12A MED24 TAFA5 LMF2 TUT7 FAM161A ISLR ZNF85 C16orf89 ATP2C1 ZNF710 RAB3GAP2 ANKRD11 OR2AT4 ANKS3 CTNNA2 PFKL STIL FUT3 BLMH TRIM67 IARS1 SEC24C CSK KIAA0930 ALX1 ZNF205 C1orf159 TBC1D2B ANKRD35 DYNLT4 KDM2B MAP3K7 SMO POFUT2 PLXND1 MTMR2 GBA2 USP28 CLPP TRMT1L MYOM3 COLGALT1 GCAT PLIN3 PTP4A2 ZFP92 CAAP1 KANK2 BTBD19 RSPH3 CROCC ATP6V0A2 TTBK1 SRCAP WLS TPM2 LRRTM1 CEP43 CEP78 PTPN7 HTR6 ARID1A ZNF878 RPAP2 TRPM8 COX7A1 KIF2C DNAH7 FFAR1 ZNF785 CHST8 ADM UNC13B RCOR2 LONP1 RNF130 SSBP3 FBXO40 SSTR3 GABARAPL2 XAB2 FRMPD1 DOCK11 CAMTA1 SUSD5 KIAA1210 FLVCR1 GABBR2 OR4C16 ATF4 TACSTD2 LPAR2 XIRP2 BUD23 ITGAE SYCE1 NXPE4 SH3GL2 PPIAL4G POC1B-GALNT4 ZNF462 LOXL2 GRIP2 GJA8 PPFIA1 CLEC16A PLEKHG5 PLBD2 BNC1 OR7E24 ACAP1 PAX7 GRM5 ZFYVE9 SPRING1 OTX2 RCOR3 VAT1 OR5B3 CEP104 DPYS H2BC14 RAP1GAP CHAT NAV2 FOXK1 PRSS3 COL15A1 MFN2 PTPDC1 C8orf34 TAB1 RNF2 MMP8 COPS7B HPCAL4 ABCC10 NIPBL AKR1A1 LRRC32 ABCC4 MMEL1 TAP2 NFKB2 WDR64 SLC22A7 NAALAD2 DPP3 SUGP2 IRS4 LZTS1 SIK2 LHX1 TIA1 ACACA DAPK1 ZNF391 CNTFR CCDC18 AKNA DRC4 RGPD3 RBM14 PDE1A INTS3 ZBTB40 ILRUN KIAA2013 PTPRF FANCF C3 SYNGAP1 PCSK5 ZNF536 ABCA2 SPON1 FBXO9 RABGAP1L MRPS9 SARM1 MLIP EIF4G3 TGFBR1 CRISP2 GDA NXF1 EPHA6 ACBD3 SPTA1 SBF1 LCMT1 KARS1 TADA3 PPP1R18 CIMAP3 CCDC91 MARCO OTUD6A PALM2AKAP2 RPS2 LAMP5 MORN1 EMC1 TTC4 NIBAN3 TNRC6B CALML4 TRMT5 LGALS12 MLLT1 PODN BOLA1 SZT2 AMHR2 HDHD3 PIGO KRT40 FBXL19 LAMA3 BMP8B ZKSCAN3 PEX10 HAUS5 UBN2 TMED1 INVS KBTBD3 MPP3 PRAM1 ADRB3 VPS13D NECAP1 RASGRP4 ALDH1L2 ERGIC3 HELLS FAM3D CTNNBIP1 SPRR2A KCNN3 ZNF559 CAVIN4 GMEB1 ITLN2 HMOX2 ARAP1 MAGEA1 CLEC4F OR10A4 VAMP3 SLC9C1 RNF19A TTC7A LYST FES RPAP3 RAB11B SPNS1 PLA2G7 SMG1 CHIA VANGL1 LHX8 C9orf43 AMBP FKBP7 CNBD2 ZNF599 C1orf174 KIAA1755 MUSK YPEL4 UBQLN1 VPS35L FKBP4 ERRFI1 NEK2 ANGPTL4 DEUP1 PAX2 KIAA1614 RDH8 ZNF263 RRP36 PITPNM1 GRAMD1C ZNF563 VSTM2B FOXD2 RBM15B ANO7 MAST3 STARD3 DPEP3 ZNF254 ZCCHC14 CEP152 GNS CD9 GMFG ACVR2B SLC38A3 TMEM161A CALML6 KRT3 RAD51D SMU1 SART3 ADGRD1 MCF2 SLAMF6 COL6A6 SAXO2 BEST1 HTR1E NAP1L1 KCNK2 PPP1R42 NUP210L PODXL2 H2AC21 NR1H3 ZNF607 SHANK2 KCND3 GLMN CATSPER4 ARRB2 RANBP2 KDM4C BTF3L4 OBI1 KIF17 SCN1A AHNAK HEATR1 CDK5RAP1 QSER1 TTLL10 ARPC4 PRX YY1AP1 PCDH9 PHEX MAP4K1 ARRDC1 TMEM231 RMI1 SDF4 ADAMTS9 ALG12 OBSCN SWT1 ATXN1 PRPF38A KLF9 KRTAP5-9 ADARB2 GPC4 KRTCAP2 MFAP2 PANK4 TTC21A CLK2 PDE1B STX19 CABS1 TDRD7 GBE1 ROCK1 LRCH4 GIPC3 AGBL1 TTC21B CNTN5 ADGRB2 ATF7 SPTY2D1 CSF1 S1PR5 ADCY9 ARSK KATNIP ENTHD1 ZNF429 ASB17 GLIPR1L1 INPP5B RBM39 PRPF38B MAST2 MUC6 PRR14 LMX1A ADARB1 CNKSR1 DIS3L2 NECAB3 MSANTD3-TMEFF1 CCR4 OR4B1 WASL GNLY ABTB3 LGR5 HDAC6 NR5A2 SPICE1 THRAP3 CACNG3 HLA-DQB2 NUDT22 LIG4 C1QC PCNT TULP4 H2AC11 ZRANB3 FOXRED2 PPP6R2 UCP2 C1orf54 CEP350 GADD45G HRNR SGIP1 PDCD6IP AJAP1 NDST4 USP48 NSD3 PRSS38 AGPS MYLK ADAMTS10 SPEN ARGFX SAXO1 SETD5 STOX1 ZNF618 NTN4 TMEM201 MTMR8 ERN2 VIP CNTN2 PTPN11 ZNF382 SPINT2 TBC1D21 SFN VIPR2 DNAJC13 MRPL37 GALNT12 FILIP1L ITSN2 ANKRD28 OR52E2 SPAG17 AATF MRPL3 DNAJC12 C16orf86 OR4F15 CCDC60 POLR1F BTG2 LRRC52 TPM3 SLC9A1 KIF21B WNT7A BTBD8 FHIP1A MYOCD SNX7 H3-3A FATE1 EPHA8 NTN3 DDO SAA4 VAT1L SEMA5B CCS UBR2 IL17A FFAR3 KLC2 OR13C8 GRHPR PRR14L TTC13 PIK3R2 SEMA3F NOX4 BTN3A1 AK9 ACP5 EFCC1 ULK4 FXR2 SMPD4 ADPRH SLC9A4 VSTM2A DMRTB1 SH3BP4 ZNF737 GPR61 CRB2 PTGDR2 UBA5 LRFN3 TCHH KRT33A JUP FMR1NB FADD HSD11B1 OR6K2 ACP3 PNPLA6 GOLGA5 DTL C1orf198 ENPP4 GPX7 GALNT5 DIRAS3 PSMB3 FBXO27 GPR108 MGAT3 PHF20 SULT1C3 JAK3 OR5L2 KRTAP10-7 PTGDS CLSTN2 TRAK1 FRMD3 PTPRC MFSD12 DCX SLC5A5 NCK2 CCNI2 OR6N1 TRIP12 VAV1 KCNK17 FUCA1 ZC3H7B NSD2 LRP4 ZNF90 EVI5L URI1 FAM78B PHF6 KIF1B CCDC88A ZCWPW2 CAPN2 SCYL2 LARGE1 UBE3B IFT43 RSF1 FGF19 PPARD OSBPL6 OR10K1 OR5L1 STMN2 IKZF1 GDI1 TAP1 APOBR CDC73 MLXIPL SRM TUBG1 RBBP4 GLIPR1 RNF144A OSTF1 DNM2 GALR3 PLXNA1 IMMT PHF14 FOXJ3 KRTAP5-8 DHCR7 GGA2 EPHB2 PGLYRP4 TRIM22 TRIM51 RPA4 TRIM33 RIBC2 KLHDC3 DISP3 ZCCHC17 GOLGA6D ADCY5 ZDHHC5 PRRT3 ASH1L POLG EPB41L4B SHISA9 SLC24A2 PTPRU CREB3L1 BSCL2 FBP2 AVPR2 ABCD1 NT5C1A ZNF846 LSAMP FBLN2 ATP8B3 ANKFY1 CRISPLD1 NAA35 ECPAS MESD SCARB1 ZNF184 POLR1C CALCA SLC5A4 ZNF688 DFFA TTN MZT2B MZT2A SACK1F RPS6KA6 GPATCH2 FLG TRIM71 MMAB NADSYN1 EIF2D KRT16 BMP10 CACNB4 SLC9A2 C17orf78 DGLUCY SPRR2F OR8H1 IFNW1 ZNF317 WARS2 CD300LG C22orf42 ARHGAP29 HLA-DQA1 HOOK1 FADS2 PLCB3 DYTN ACO1 GATAD2B PPP2R1B TNFRSF25 ILF3 ZNF479 RFLNA FEZF2 GPR68 CD83 KRT32 COL5A3 TNPO2 CFAP251 SNTG2 PDIA2 SEPTIN14 IVL ARSA MRGPRX4 TMPRSS11E TSPAN2 RGMB ASIC3 C9orf57 ATP2B4 DHX37 MPP4 MPI SAGE1 DLGAP4 CCDC180 ATXN7L3 EEF1A1 SERPINB10 NOC4L C16orf82 TICAM1 EFCAB7 IFT52 TIGD1 ZC3H11A TLE3 BTBD9 SNX14 USF3 PIAS3 APLF MAP4K4 PRKD3 CCDC13 SEMA6B EPM2AIP1 CDC42BPA MAP7D3 FAM120A PROM1 EMSY VWA5B1 LGALS9B PER1 DDX53 EXO5 ARHGEF3 SRRM2 SYT13 LMX1B PICALM GALNT3 BICRAL HIPK1 TBCB SHOC1 PLCXD2 OAZ1 L3MBTL2 EDNRB VWA3A TAF1D NELFB CTR9 ATP2A1 PLCD1 PDE10A PCBP1 ALOX12 TLE4 ITGA10 VASH2 ZBTB33 PHF1 VSTM5 SAMD7 SEC22B WASHC3 OR2D2 NSL1 ABCA1 OR56A3 TCF21 KRTAP5-5 RFFL NUFIP2 MINAR1 PDZRN3 ARHGEF39 IGHMBP2 ANGPT1 SYNGR1 BTNL2 ENKD1 CD320 SCUBE1 ARNT2 HAUS6 INO80D SLC44A3 H3C7 SOCS6 CAPNS1 CNOT4 LAMC2 RIMBP2 NME6 BRF2 CELSR2 MAML2 CREBBP AKAP12 AKAP4 AKR1C3 ERMAP TAS1R1 QKI ZFP82 SLC28A3 TUT4 PKD1L2 CDYL MTMR9 FAM222B TRH SGCA ECEL1 TBX21 UHRF1 EIF1 ZNF529 ARID4B CHAF1B CENPQ MYH15 MFSD6L NR2C2AP KPRP CER1 RUVBL1 SLF2 ERCC5 KLHL27 ADRA1B TMEM245 ALDH1L1 TRPM3 NFAM1 JAK1 FLAD1 ZNF700 ACSBG1 NTRK3 VIPR1 SLC22A3 RANBP6 OR52N2 ACLY FGF6 NISCH CPA1 NPBWR2 SPG7 ATF1 PRKACG CD209 PCGF2 SPRR2D QTRT1 VSTM4 SPRR2G KDM4B AASDHPPT MROH2B IPO5 GPR39 CRTC3 NOL9 PDPN SLC2A12 RNFT2 SLC35G3 RGS18 SRRM1 KLHDC4 FBXO16 ITIH3 MYL1 KDM5A TRHDE RFPL2 RUSC2 IGF1R MICAL2 CDC37L1 OR8U3 PIGZ UTP11 CERS4 FBXO10 MMUT CCDC83 ASTE1 POPDC2 TMX3 RTP1 RSPO1 HDLBP CACNA1D HENMT1 HDAC1 CPNE9 KLHL25 UVRAG PRODH2 USP7 WASF2 KCNC4 SLC1A1 LRCH3 HSPBAP1 IPCEF1 PSMD4 PDE2A UGT2B17 ZNF653 BZW2 OR51Q1 POLR3C OR5AC2 THRA PUS7L KRT76 HERC1 FCHO1 DNAJB2 AHCYL1 MEAF6 DEAF1 BRD10 ADAMTS18 SLC40A1 ZHX3 SLC30A3 KNTC1 TEKT5 SRSF6 PARP1 GREB1L FNBP4 CCR6 GUCY2D CSPG5 CATSPERG SLC6A11 PPP2R5D PGK2 MGAT4C C1orf141 C3orf38 CYP4A22 CPS1 FAM193B GPR3 KIAA1958 RAD9A SLC22A25 RPTN PIPOX OR9Q2 ZNF714 ZBTB18 PDZD7 ATP11C TTF2 CCDC27 AOC3 CSNK1G1 ZNF830 SLC2A5 RNF208 GPRASP1 CTSD WIPF2 PHACTR3 STAB1 MLLT3 ZW10 IGSF22 RIMKLB CT47B1 SPTLC1 ITGB5 AICDA ATP13A1 COL18A1 GABRD TCOF1 MUC17 PDE4A PHRF1 OR8U1 OR52D1 RPRM SSNA1 LYPD1 FNDC7 KANK4 CNTLN FFAR2 LANCL2 GATA1 TRIM27 RECK RAD9B FKBP8 CIITA PDE4C KCNA2 OMG MFAP5 AOPEP EIF3I IL23R ANGPTL7 NPC1L1 RGS12 PLEKHG7 LEMD1 ANKRD65 IL18R1 MDGA1 TANGO6 SUN3 HNRNPR UBAP2L OR2S2 HOMER2 METTL25 TMEM203 PACSIN2 EXOC6B CLMB PSMA4 PRKAG3 AMOTL2 MKX CDHR1 FBXW9 SLC22A24 TMC3 PADI3 ITGA9 FBLN7 ODAD4 SGSM3 MYO1F DOCK6 ATP8B4 C1orf94 URB2 KIF27 IFT122 RIPOR1 SAPCD2 UROC1 CRISPLD2 RHOT1 ILKAP ATP2C2 SCGB2A1 SH3RF3 CFHR3 BAP1 PAPSS2 SPRR4 CRTC1 DENND1A ABITRAM BPIFC TMPRSS4 TRIP13 RIPK2 EIPR1 TRABD CASZ1 IFI16 CHRNB2 RCCD1 DEFB113 TRPV2 UPK1A RBM15 UBE4B PDGFRB SLC35F3 GNAT2 OR52N1 TFPI TRPV5 PTPRN2 LURAP1L TFAP4 NFIC RPSA2 STXBP5 RTEL1 TMEM63A PRICKLE2 SERPINE1 SELENON CCNL2 DNAH14 IL1RN CCDC30 CHKB ADAM15 RGS1 CADM3 BKGD CNN1 MTF2 PDCD5 TGFBR2 DEF8 MAGEB4 OR52M1 ZDHHC17 RAB34 LCT DOCK7 POU2AF1 GPR153 KRTAP10-6 MUCL3 FCHSD2 ATXN2L TJP2 SLC5A9 MALL DCAF16 SLC6A15 ZNF500 MMP12 ABHD17A FAM194C ADIPOR1 TPX2 KLF5 MYO7A DCAF8L1 YJEFN3 MOV10L1 TNNI3K GMPPB RBM45 CRELD2 NOX3 CCDC81 MAMDC2 RAPGEFL1 HS6ST3 CCDC14 TGFBRAP1 ARPP21 PALLD OR5W2 VILL HCN3 MAEL FAM227A LIMK2 GMIP ZC3H11D MTAP ZNF839 STX1B RRAGC MBTPS1 TMEM215 TGFB1I1 VWC2L PRTG PXDN LSM3 C16orf96 CFHR5 KCTD13 HVCN1 SAMD4B SIPA1L2 COQ8B GTPBP2 ZNF668 FBXL2 FKBP15 ARID3B POU1F1 ABCD2 EMX2 HSP90AB1 CABYR TRPC6 HMGCS2 FLG2 HGD TINAG VPS33A ENTREP3 STXBP2 RPA2 DNAI4 CNTN4 NCDN EEA1 OR51I2 LMNB1 IFI6 SPACA7 SERPINB2 GRIN1 LCE4A SLC35B1 MRGPRE WNT4 EPB41 CIMAP1B STPG1 NME7 TMEM132B DIXDC1 BFAR ASPM EPS8L2 PARP6 FCRL6 GTSF1 XCL1 MAN2B1 RNF40 PRKCB RGP1 KIF24 SLC6A9 VMA12 OPRL1 ZNF208 DENND4C CCZ1B CFAP91 EN1 DNMT3B H3-4 OTUD7B ARL6IP4 ADD2 ZNF558 VGLL3 PCCA SLC6A1 ARFGAP1 SLC26A9 ABI3BP ZNF527 SLC12A4 OR13D1 SHC4 DHCR24 WDSUB1 CELSR1 OR10X1 MACF1 CR1 IMPG2 KRTAP9-8 DYRK1B MAP7D2 OMD ZPLD1 WSCD2 BTNL9 ACR TAGLN3 SLC39A13 DRD3 ACSM2A OR10K2 SCARF1 WDR62 SERPINA3 GET3 ALPK3 CFAP119 XPC ANO9 OR2B6 TNFRSF1B GLIPR1L2 ZNF697 GLIS2 FMO2 SLC13A2 ESPN TH ZNF486 IGSF21 PPARA COL6A1 TREX2 ABCA12 SPINDOC BFSP2 PPFIA4 RYR1 GHDC TRPM6 SLC41A1 RHOU SLC27A1 MAN1B1 PLIN5 ARHGEF16 RGS19 ESYT3 KHK ADGRV1 SCLY MORC1 PLEKHH1 ZNF23 CNNM4 PDIA4 HMGB4 CDHR5 VLDLR VASN PIGU DNAAF10 RABEP2 GRHL3 FN1 COL6A2 SPINK5 ARHGAP33 TNNT2 ARID3C RRM2 GCM1 GNB1 KDM5B P2RY2 C19orf12 OR4C3 PTPN9 ANXA1 CCDC88B MYCT1 PTGER3 CAPN15 EXD3 KLF8 IWS1 ENPP5 ACAP3 FRRS1L HAUS7 SPESP1 SCRN2 SPATA31A3 MUC5B LRIG2 PDHB FAM174C ALS2 TIE1 MTR DRC10 ANKRD34A ZFR2 NEDD9 PGAP2 TMEM8B HECW2 KRTAP5-1 CHMP2B SCUBE3 THAP4 EIF3L APCS IL36G FHIP1B ACSM3 IP6K2 IBA57 CEPT1 B3GALT2 RALGPS2 LCE2B SALL4 KRTAP9-9 KCNK5 RFX8 CELSR3 HCRTR1 CASR OLFML3 ZNF441 SNRPE GGN PAQR8 EML3 USP24 ENTPD8 ATP2B2 LGALS7 SPATA31A6 STAB2 ERI2 OR1M1 FCMR GNL2 MYT1 PHC2 CELA3B CTCFL ATP5PB WDTC1 KIFC1 RGPD8 SLFN13 SLC35G5 TGFB3 SERAC1 OSBPL7 NIPAL3 ATP2B1 SLC30A5 LHX4 STAM

Column: srep35270-s4.xls-BRCA_0_2_hESC-Gene
Caption: Supplementary Table 1-3
Genes (1584): GJA9 FAM3D FAM20B NEB AOC2 DESI2 AVPR1B RGS18 EPHB2 RNF186 SRSF6 MTMR14 BTBD10 ODC1 DLGAP3 DPEP3 ACHE DMKN PPIH DUSP8 YIPF2 MSTO1 MON1A AP2B1 CLEC4F SYNRG ZNF644 GALM ASH1L C1orf54 GNL2 SNAI3 BAD STMN1 OR52B6 ZNF362 PRSS53 SEMA5A B9D1 TMEM82 PIP5K1A OPRL1 ERO1B OR56A4 ALS2 NDOR1 SEZ6 NANS FSD1L MARCKSL1 CZIB CASR LGALS9 EEF1A2 NHLH1 DYSF VPS52 OPTC PANK4 NCBP3 LAD1 OBSCN CHAF1B CDCP2 KRT35 CALCRL NBEAL1 TXNIP COX8A SYK MLXIP DCUN1D5 ARMC5 SEMA4C SSH2 SLAMF6 FBXO42 RUMY1 TEX55 MLX CD164L2 JMJD4 TMEM200B KRTAP9-4 IFT20 SYP PEPD DCDC1 KBTBD12 ICMT DNAH2 THEM5 ATM AKR7A3 ZNF573 KCNA10 ACACB CLEC2D AAAS IGFBP4 TNRC6A PKP1 EEA1 MPC2 ZNF493 SYNE1 LRRC46 ZBTB20 PRR5L CRIPTO AKR7A2 SPEN ARHGAP17 TEX13B IRF2BP2 SLC16A4 PIM3 KDM1A S100A13 PEX16 PAGE2B PPT1 CBFA2T3 S100A1 RASAL1 NECAP2 ACBD3 UBR4 HMG20B AKNAD1 THBS4 BRWD3 PIAS1 RBM42 FLG IER5 URI1 HECTD4 SPC24 HLA-DQA1 CRYBG2 DCD LCE1C ADGRG4 CDH1 KRT19 KRTAP10-8 ABTB2 CSRP1 CDK12 SNRNP200 MAP1LC3C SLC2A5 REXO1 DYRK1B KCNJ12 LRRC19 PTDSS2 HSPA14 ASB15 KIF13A CERKL CDA SERGEF G6PC2 CAPZA1 CIMIP2B FAR1 CHIA NOP58 VPS72 NAA35 PRDX1 ZNF850 RAB5C DMD LINGO4 LRRC32 OR6A2 NAGK PLD3 CAPZB KAT7 SPP2 ACTL8 GABRD YBEY MAP1LC3B2 PTCD1 XPA KRTAP4-2 TNFRSF14 MAN2B1 MGAT5 ZNF385C CDV3 U2AF1L4 TCAP KRT40 RAD9A IFNA6 HOMER3 PABPC4 PLEKHO2 CELA3A KCNJ4 DMC1 MUC13 ACSM2A ADPGK IQCC FABP3 GBA1 PAM16 SCGB2B2 AMPD2 RLF AKAP14 OLFML1 SCGB1D2 GOLM1 HSPBAP1 UTP11 MTX1 ESRP2 TXN2 TUFT1 RAX2 GINS2 HOATZ RPL19 PRKCB GRIN3A DNAJC8 MRPL21 LYPD1 RPUSD3 NFYC IVNS1ABP DPF1 PROS1 ZNF414 LCE4A DNMT1 RPP14 LIN37 USP11 RYR2 PIK3R4 GALE NKAPD1 GTF2H3 IFT122 KLHL12 ATAD5 FRMD7 NFIB PTGFRN TRIM11 ZNF165 ATF4 MUC5AC KCNA2 ZNF486 HECW2 SPMIP6 KRTAP4-3 LYSMD1 PTAFR ABHD6 KCNK4 PNO1 PLEKHM1 TEFM KLHL17 MSANTD3-TMEFF1 CARNMT1 EEF2 MUC17 SNAPC3 GCM2 GPN2 FKBP2 TRIM45 C9orf153 UBC POLR2M CENPP CRB3 C5orf15 CDH15 APH1A DET1 NR2C2 CSRNP2 FAAP20 KLHDC7A PHTF1 SERTAD3 NDUFS8 PEX14 HOXA2 SH2D5 CORO2A C2CD4D ECSIT CNR2 SLC45A1 ALAD GAMT HIPK1 ELAPOR1 HNRNPH3 NUP50 SULT1C3 FCGR3A KIAA1210 LTAP1 PYHIN1 RPS27L SLC31A1 CLEC4E DACT1 TSHB ZNF440 RAB3A CFHR2 PSMD3 PCSK5 OSBPL9 ZNF276 KPNA6 CAMSAP2 BMERB1 SMAP2 ZFP37 ANKRD13B SLC9A1 SH2D3A TIPE1 CAMSAP3 DIS3L2 TMEM53 FBRS DLX4 BACC1 HMGCLL1 LANCL1 PCNX4 ZBTB25 PRMT2 RAE1 CRTC3 RGL1 ZNF567 RAB11A SLC27A1 VWA5B1 ZNF253 S100A10 RBM39 HIGD1A CCL19 TP53BP2 MAP3K6 TUBB3 HSPG2 NCF1 KSR1 EML3 MED17 GPN1 PNRC1 PTPRU MYT1L OSBPL10 CSPP1 LPAR2 C11orf71 PITHD1 PTCH2 AIM2 NUDT3 ANTXR1 SAFB IL17RC OR10K1 OPRM1 EIPR1 YRDC CCNC SRSF10 ZNF260 PAXX RARA STUM GJB4 KRTCAP2 AP1M2 LOX PPP1R14B BCAS2 NKIRAS2 VAMP3 ACER3 HRAS HNRNPR CCDC138 ADCY5 TASOR GAS2L2 C6orf52 SSBP3 SPI1 SLC25A34 ALG6 AQP11 CCND2 SHQ1 SLC28A3 SAGE1 KRTAP10-1 USP5 LRRC47 UBA52 ST3GAL3 CGREF1 RBM34 AGTRAP GOLPH3L KIF12 SPRED3 HNF1A ZNF510 KRTAP5-6 CHI3L1 ZNF317 PILRB SARM1 ULK1 RFK LACTBL1 PPAN-P2RY11 DHCR7 GDPGP1 IGF2BP1 KLHDC4 CDR2 LIMD1 KIAA0319L ITGB3BP FCRL6 CEND1 DIPK1A CREB3 MUC15 ZNF48 ILK PPIB FLAD1 FBXO22 FGF4 RFFL B3GNT6 CAV3 UBE2E3 GPATCH1 DCX RGS13 RBBP7 IFNA8 ESYT3 CHRDL2 CPLX3 DAPK1 ANKRD35 TMEM18 SEMA5B ZBTB41 KISS1 UNC45B AMZ1 PEF1 SSH3 WASL WDR12 SNAP47 TADA3 USP31 FDX1 SLC35E2B PXDN IQSEC1 CISD3 BCL2L10 P2RY10 TXNDC12 MYO19 SAMM50 OSBPL7 MACROD1 CKS1B HSBP1 PCDH11X ATXN7L2 ISY1 ALPK3 AK2 TIMM8B SETD4 KLF4 USH2A TEKT3 B3GNT3 PPARA OR5M10 SELENOO NIP7 ISYNA1 IREB2 HMGN2 CDK2AP2 PCID2 RNF121 IQCF5 ZSCAN10 FJX1 STARD3 COL9A2 ZDHHC21 CASQ2 LHX1 DDX49 CIB2 IFNA10 PSMD1 MRPL17 ZC3H8 USP7 MUC16 OR5AN1 C11orf86 SLX4 RIMS3 GLP2R SCN1B BMP8A FRMD3 ARHGEF16 PPFIA4 TFAP2E ANP32E ZNF529 MMS22L IMMP1L ZNF80 CAMK1 ZFC3H1 ACSM5 EPB41 RAB3B UBXN10 IGFN1 TNFRSF1B TRAIP BFSP2 TNFAIP2 OR51Q1 ACR NAGA ZNF121 NRXN3 MPZL2 TAP2 TBX5 MAN1A2 PICALM GEMIN4 GIPC3 PHGDH TENT2 KCNC4 TMEM39B PRUNE2 HHLA2 FNDC8 PRSS38 BEST4 NBL1 ACBD6 APOL1 RBM4 NIPAL3 TRIM63 PCSK7 LRBA RUNX1T1 CTNNBIP1 ZNF232 POLR3C SCG3 SLC22A24 TCTN1 ZNF90 MYH8 PPP1R8 PODXL2 IFT172 NSRP1 FAM76A NVL IL33R ALG12 OR5L2 FAM221B DIO1 DNAAF6 SEC11A ADAMTS7 RBM15 TSSK3 NCDN CDC20 CACNA1I KLHL27 GJC2 ETAA1 ALKBH7 HES3 HSD17B3 ZCCHC17 SEPTIN1 CD96 PDYN EFNA3 REPS2 SAPCD2 OR5T3 HMGCL SNX33 PKLR CALCOCO1 ZBTB7B TRPM2 EML6 PLA2G2F CYB5R5 PGR JARID2 ZC3H12A CYP39A1 ANKIB1 NDUFA13 KNCN MBD3L4 CNN1 WDTC1 NDUFS2 LEFTY2 CCNT2 EPHA8 RDX FAM234A MYH15 AHNAK2 IQCB1 CHRNA10 BTBD19 IL38 TMEM9 CACHD1 AGRN CHSY1 UNC13C CCDC28B GSTA2 KRT32 CWH43 OR6K6 LRFN4 SCNN1D LSR RPTN RAB42 SLC22A13 RNASEL HECTD3 OR51M1 ZFP30 ATP8B4 SOX13 RSPO1 NCCRP1 CRHR1 TMEM98 CCL14 MLLT3 MUTYH CSF3 IVL VANGL1 MAGI3 GDAP2 OR2H2 KDM5C CALCOCO2 LMX1A MRPL3 TTN STX5 CAP1 SIK3 NUP88 H2AC25 EDAR SSTR5 NAA50 LPA FFAR3 S100A3 EPN2 STX6 HVCN1 HEYL MYCBP2 PPP2R5D NDUFS3 TSPAN4 CD47 SLC34A3 ACO2 KRT74 ELOF1 SUGP2 ALDH9A1 PAF1 DPEP1 NLK ATP5PB MAB21L3 CD58 ZFP82 ORAI1 SPRR3 TDRD10 ZNF30 SH3RF3 EMSY ZNF205 ATP5IF1 IRF7 TNP2 TNFRSF8 MGST3 LRRC52 RBBP4 RIPPLY1 HDAC5 PHF23 KAZN MAP4 NPHP4 BARHL2 IFITM10 DCTN3 MYD88 TRIM27 BCAR1 IL17F ZZEF1 RNPS1 C1QTNF6 ZNF98 AQP7 PLIN3 FAM120AOS CNIH4 HTR1D PRR14L LAPTM5 IGSF21 C1orf210 SLC39A1 KRT12 TINAGL1 MUC5B LSP1 CD68 XIRP2 PLA2G2E STX12 MTOR LRRC40 MPP3 CLSTN1 TTF2 MUS81 LBR ZNF653 HMOX2 PLPP6 KDM5B DRAXIN FAM78B MYF6 C1orf216 ZDHHC23 MORC3 MYCBP CLU RPS27 H2BC26 C19orf38 SCN2A KCNJ10 PIF1 SNIP1 CLIC3 TGFA ITGAE SEMA6B SLC25A42 HPCAL4 OR10A5 SDF4 ALPL SACK1G ATP6AP1 CMYA5 RHCE GLDC LRFN2 ENO3 IL12RB1 BRD10 LSAMP HES4 TIPE2 MIIP ATP6V0B ZNF441 ARMCX4 HERC1 MAP3K9 GUK1 RAB6A CDKN2D BNC2 ZBED6 RNF220 RBMS3 ARHGEF19 DENND4B NALF1 LONRF2 COL16A1 CCDC163 SAA4 SPIC TSLIG3A MYO18A APLP1 TBC1D23 PUS1 UBE2R2 TRMO TNNI1 PSKH1 PIP4K2B CLP1 CERK SNX4 ICAM5 RRAGC CHKB CACNG3 CFAP300 TJP3 SPNS2 GCOM1 SLC24A2 DDN KRT37 C3orf38 CFAP276 HRNR NEDD4 SACK1F MACO1 COL8A2 CRYAB UBL5 WRAP73 RORB CATSPER4 OCRL NIPSNAP3A ACSM3 ARMH1 ZNF500 DNALI1 ZNF85 KEAP1 CERS4 KIF14 AHNAK SPTA1 IFT74 RRP9 IGF1R CAVIN1 HAO2 GOLGA6D ANKS6 TMEM97 CNTNAP3B KDM4A PANX1 POLE4 MED19 KRTAP10-7 TRMT10C MAOB TESK1 RCAN3 ACSM1 LCE2C TBCB DHX58 PIGM RAB4A KRT34 RAD1 FAM199X GPR25 RND3 POLR2G HSD17B8 UBFD1 ASPN TMEM59 POLR3H PLOD1 ZNF100 TAFA4 GLIS2 AGMO PSENEN MED1 ACTMAP ALKBH1 ESF1 IMPG2 MRTO4 JAK2 ADAM15 EXOC6B AUH PRKACG NUDT2 AIRIM SYT6 PIK3IP1 GRIK3 FDPS ZNF829 LGALS13 DHX8 SPATA21 SPSB3 MTF2 SPAG16 PISD PLEKHN1 KCNQ4 CABP2 TMPO YJEFN3 IL22RA1 TOMM40L SH3BGRL NTRK2 FBLIM1 MOB2 NXF1 PAX7 OTUB1 ZNF7 TMEM219 EYA3 AJAP1 PCDH9 OR7D2 RORC GINS4 FAM3C ZCCHC12 EPRS1 MYOCD IGSF22 OR52E4 SLC35A5 SYNC ABCA1 ZNF627 MAPK12 ZNF536 LRTM3 SFN IRAK1BP1 PLK1 MANEAL GLT8D1 TSSK6 ZNF618 MAGOH PTPRF SI SPOCD1 MOGS TOM1L2 WDR44 PSMD9 MYEOV PLEK CRAMP1 SALL4 CYP4X1 UPF3B IGSF1 DPM3 SHISA9 FBXO2 SMCP SLC35D2 SETMAR KMT5B CD163 KCNQ1 NUDC GPR61 CNP ZMYM6 CCDC90B ZNF429 SPSB1 MMEL1 SLC25A39 ORC1 SELENOH MAP2K5 CGN RNF183 ZNF607 RNF19B BTBD18 IL18 FMOD RPSA2 NBPF3 S100A4 PHF1 PYGM FHOD3 WNT4 CCDC66 ADD2 PRKCZ SDE2 KRTAP5-10 CPLANE2 IL18RAP ZNF830 PGAP3 MEOX1 CCSAP HMCN1 ANKRD13A COMMD9 PIGS BAIAP2L2 SIRT2 SPO11 NFIC GPHRA FCGR1A ANKAR GJB5 GAP43 RNF149 KPLCE SNX29 CPT1A SPNS1 AKNA ADAP2 WNT11 TCEA3 NADK KCTD10 LYZL4 EIF3C METTL21C MCFD2 FOXB2 PYGO2 ZNF729 LIAT1 TOP6BL MIMS2 TMOD4 NEGR1 IRF1 EPB41L1 SLC22A8 STAT5B TRAM2 OPRD1 SRXN1 DCTN5 TUBG2 CDC42BPB DPH2 RPS16 CIMIP4 TEKT1 RMP64 ACTL7B SLC22A6 SORT1 TEAD3 OR13C3 CATSPERB CHRM3 NMRK2 UBR2 PHC2 UMPS SMPDL3B XIAP COL6A5 BMP10 KLHL21 CSTA ANKZF1 ST7L PPP3R1 SOX8 S100A6 MAL LRRC25 TSLIG1 EMC3 ZC3H14 FOXL2 CDC25A KLHL20 MARVELD3 CACTIN GNB1 TRIM71 DES EBNA1BP2 PHLDB2 SYNM FBXW9 SLC66A1 FAM219B FNDC5 TSSC4 ZFP3 MED24 KPNB1 IRF8 OTUD3 IL10RA TMEM59L FCN3 TMEM201 ZBED2 CYP4A11 SLC47A1 SYT12 ELL NKAIN1 FOCAD ATOSA ORM1 KCND3 MEIOB ITIH3 HRH1 CNIH3 MAD2L2 KRTAP4-7 ALDOC INS-IGF2 ENAH TUT1 ENPP5 GAN IPO13 ENTPD3 KDM4C ZNF561 SLC5A2 OMD THEMIS2 C11orf65 RABEP2 CDC37 SHISAL1 EDN2 SHC1 H3-3A SLC25A22 ERMP1 EPHA3 TMCO2 CD300LG LSM10 RGS2 FAM76B TUFM PCSK6 ABCA4 PHIP GUCA2B WWOX DHCR24 NLE1 RFC4 TEX261 FAM110C NEXMIF VWF TMEM43 RHEX IFNA17 PLXNA2 GPI HNF1B POLE3 RCC2 CNN2 MIB2 DCDC2C LIN28A CBLL2 NUCB2 NCAN PTX4 FBXO9 ACSBG1 SCN2B AKIRIN1 ZNF697 FBXL4 CLCC1 ALCAM RAC2 ZNF141 GNA15 LSM3 CALML6 SPESP1 S100A14 EIF3I DEFB108B TARDBP CCND3 RPS10 CELSR2 NMRK1 SLC35F3 UBE2E1 PODXL MTMR11 OR10A4 S100PBP PEAK1 OR51A7 WDR74 C1orf146 C1orf122 OR13D1 ZNF597 LCE6A GPATCH3 LLGL1 PGLYRP4 GRAMD1A FBLN2 GMPPB C22orf42 NTHL1 UTP20 MTF1 ACTA1 GMEB1 FXYD1 SPRR2G ZNF382 DNAJB7 SSU72 CCL21 C12orf76 PRSS50 RPS6 CA6 POPDC2 F8 S100A2 SRSF8 USP48 COQ5 IFNA21 GPSM2 MYSM1 HACL1 PIAS3 CADM1 TRIR FRS3 ABCA13 RIMKLA TRPV4 XKR8 DYNC2H1 VAT1 SERPINA1 SLC71A2 GABARAP CADM2 CTTN SACM1L E2F6 SRARP TMCC3 MPV17L2 KRTAP1-5 LACTB FZD7 SH2B1 KIAA2013 GPR157 MUC1 PLA2G2D PEX10 OR5D18 LRRC58 SKA1 MRPS12 WDR75 B4GALNT4 HEG1 HNRNPK POLG CHCHD5 SLC38A11 RIN1 ATP1A1 HYAL3 CELA3B PDILT CREB3L4 MPDZ WWP1 MBD3 GNE CCL11 CATSPERG IL36G PSMD8 PAFAH2 RPS6KL1 DMXL2 APOB BEST1 CSMD2 PLPPR3 TAT LBP NCOR1 CASZ1 DMBX1 SNF8 RNF10 PDE4A SCGB2A1 KRTAP5-1 PRPF40A AMOTL1 CLC DDOST ZCCHC7 SLC25A47 RFLNB TAF1L CHL1 ERAL1 MAGEC1 PCNT GID8 SPICE1 GAS7 MCM2 ZNF469 BEND6 KIAA1549L ADAR TMEM69 PAFAH1B2 CFHR1 VTCN1 MRPL14 DAP3 THOC6 HAX1 PPFIBP2 CELA2A ZNF557 SHB CEP104 SLC29A2 FAF1 RIPK1 CCNP IFNA1 LELP1 TRABD2B MYOF UBXN11 NDUFS5 CHP2 ZNF208 MYH10 ZNF513 PDC SIT1 PGPEP1 NHSL3 RNF207 PPM1J EFHB SNX27 OR7G1 SRSF4 DHDDS CYTH4 FGF3 LCE3B MED8 LENEP NDUFB1 SDSL ZNF687 ARL6IP6 SLC25A3 FFAR1 SPTBN2 USP6 PRDM2 TECPR2 MRPL45 NUFIP2 BDNF DNMT3B PLEKHF1 PDZK1 HIF1A ZNF793 ADPRS SPTLC1 ZBTB17 MEGF6 THAP8 ALG1 DENND2D AHCYL1 OSGEPL1 LYSMD4 SYTL1 HRG PALM2AKAP2 TESC PRF1 RASSF7 GATAD2B NRAS TPRG1L SIRAL2 CLIC4 EIF3K PMEPA1 SMOC1 CFAP119 ZNF747 C3AR1 BCAR3 KRT17 FCGBP OR52N4 FRZB NRDC OR52E2 DCAKD TLCD1 ELAVL3 SLX9 SESN2 ABTB1 NCMAP MOV10 OR5T2 IFT25 DCLK3 ZNF558 EMC1 INIP PLAA RASSF5 FPGT TXNDC8 GLIS3 GORAB INKA2 UBAP2L IGBP1 TAOK2 LMF2 MNDA YWHAH TAL1 METTL22 FNDC1 H2BC18 YTHDF2 ARRB1 CDRT15 NT5C1A FUCA1 PDIA3 RUSC1 CCDC198 TMEM107 TRAPPC3 PEX5 CCT2 UBIAD1 RGPD3 ARID1A WDR72 WDR62 KCNA3 AKR7L SCAMP3 TMEM63A FRMPD1 LRRC3B DMAP1 MFSD2A ATAD3A TIMM17A OR5AK2 IGSF3 TRERF1 TNFRSF9 CD44 WDR87 WNT7B C19orf47 RFT1 ACAT1 ARHGEF3 SYCP1 IPO7 S100A7A OR7G2 SGPP2 CCDC88A ABCB7 TMEM167B TIMM50
